Gene lists read by software from the paper's tables and supplementary files (Rummagene). Names were converted to human gene symbols, whatever the organism studied; row order is not kept.

Genes (6): BAG6, C6orf47, CLIC1, GPANK1, MSH5, PRB3
Column: v1.xml-Table_2-Group

Paper: PMC13793552
